Paper: PMC10341505
Gene lists read by software from the paper's tables and supplementary files (Rummagene). Names were converted to human gene symbols, whatever the organism studied; row order is not kept.

Column: ijms-24-10419.pdf-0-Gene_Symbol
Genes (10): ATP13A3, ERBB4, ZNF486, INPP5F, SAMD4A, NIPAL3, SWI5, KCNK16, LY6K, GNG7

Column: ijms-24-10419.pdf-1-Gene_Symbol
Genes (10): MYEF2, FBXW10, ITSN1, ALPK2, CHAC2, AXIN1, BACH2, L3MBTL4, IL7, KCNAB1

Column: ijms-24-10419.pdf-2-Seeds
Genes (10): RPS16, SRRM2, PARP1, SYK, FOS, RPS4X, HDAC1, USP7, AR, ERBB2

Column: ijms-24-10419.pdf-4-Unnamed_0
Genes (9): CREBBP, SIN3A, HNRNPH1, ISG15, EGR1, CTNNB1, EWSR1, CREB1, NR3C1
